Paper: PMC12750665
Gene lists read by software from the paper's tables and supplementary files (Rummagene). Names were converted to human gene symbols, whatever the organism studied; row order is not kept.

Column: 13195_2025_1934_MOESM2_ESM.docx-4-Gene
Genes (28): A2M ACE ACHE APBA1 APBB2 APLP1 APLP2 APOC1 APP BACE2 BCHE BLMH CASP3 CHRNA3 CTSB DBN1 ESR1 GSK3B IL1B KCNIP3 KLK6 LRP1 LRRC15 MAPT PLAU PSEN1 PSEN2 SORL1

Column: 13195_2025_1934_MOESM2_ESM.docx-5-Gene
Genes (54): ABCA1 ADCYAP1 ALDH18A1 ANKK1 APP BACE1 BIN1 BLVRA CALHM1 CD2AP CFD CHRNA4 COASY CPE DYNC1H1 FMR1 FTH1 GAP43 IGF1 IL1RAPL1 IQGAP1 KCNJ2 KLK6 LGALS3 LZTFL1 MAF MTR NALCN NDUFA1 NOS2 NPTX1 NRGN OXTR PDE4DIP PENK PICALM PYCARD RBM45 RBP4 RPH3A SCARB2 SCN1A SCN8A SDHA SERPINI1 SNAP25 SORL1 SQSTM1 TNNT2 TOMM40L TUBA4A VEGFA VPS13C VSNL1
